Paper: PMC8991249
Gene lists read by software from the paper's tables and supplementary files (Rummagene). Names were converted to human gene symbols, whatever the organism studied; row order is not kept.

Column: 41431_2021_Article_1012.nxml--Gene
Caption: Reported variants were classified based on the ACMG guidelines [**1**]  Fetal phenotypes and identified pathogenic and likely pathogenic variants in our cohortSF3B4MPDZNovelANOS1PTPN11COL1A2COL27A1NM_001009944.2GUSBCUL7COG6SLC26A2Atelosteogenesis, type IIKnownHNF1BKAT6BKMT2DBBS2COL2A1VANGL1MN1GPC3NBNTREX1EXOC3L2PEX1FRAS1PTENNM_002834.4CDK10COL1A1DCCNEB
Genes (28): ANOS1, BBS2, CDK10, COG6, COL1A1, COL1A2, COL27A1, COL2A1, CUL7, DCC, EXOC3L2, FRAS1, GPC3, GUSB, HNF1B, KAT6B, KMT2D, MN1, MPDZ, NBN, NEB, PEX1, PTEN, PTPN11, SF3B4, SLC26A2, TREX1, VANGL1
